Paper: PMC10245923
Source: Rummagene, which extracts columns of genes from supplementary tables. Genes are given as human symbols even where the study used another organism, and not in the table's order.

Column: media-4.csv--gene
Genes (133): ACKR3, ADAM8, AKR1E2, ALCAM, ANKFN1, AQP7, ARPP21, ATP2B4, AUTS2, BRINP2, C10orf90, CBLB, CDH23, CDK20, CELF4, CEP112, CLINT1, CNTNAP5, COL8A1, CPT1C, CRTAC1, CTH, CTSB, CYP1B1, DEPTOR, DOCK4, DUSP5, EBF1, EDIL3, EFNA5, EFNB2, EPB41L4A, EXT1, FABP7, FAM184A, FAM43A, FAM78A, FBXO10, FBXW7, GAD1, GCA, GFRA1, GLI2, GNG4, GPC6, GRIK3, GRIP1, GSTO2, HEYL, HS6ST1, IFNE, IL17REL, INPP4B, IREB2, ITGA6, KCNA6, KCTD15, KIAA1549L, KRT7, LIPG, LRAT, LRRTM1, LRRTM2, MAFA, MAML3, MBOAT1, MCC, MCHR1, MICU3, MRPS9, NCAM2, NPTX2, NTNG2, OPCML, OR51E2, OSBPL10, PAPPA, PDGFB, PFKFB3, PLCG2, PLEKHA6, PLEKHH1, POU3F3, PPP1R1A, PRKCH, PRMT8, PSD3, PTGR3, RASGEF1B, RBFOX3, RHOV, RINL, RNF144A, RNPEPL1, RXRA, S1PR1, SEMA4D, SEMA7A, SERPINI1, SEZ6L, SGMS1, SH2D3C, SH3PXD2B, SHKBP1, SLC15A1, SLC4A4, SLN, SNCA, SNN, SNX7, SOCS5, SORBS2, SOX6, SPAG17, SPARC, SPEG, SPON1, STMN1, SV2B, TMEM120A, TNRC6C, TP53I11, TPRA1, TRIL, TTC39B, UBP1, UCP3, UNC5A, UNC5D, VWF, WIPF2, ZNF354C, ZNF385D

Column: nihpp-2023.05.22.541747v2.pdf-2-BDNF
Genes (7): NGF, NGFR, NTF3, NTF4, NTRK1, NTRK2, NTRK3
